Source: Rummagene, which extracts columns of genes from supplementary tables. Genes are given as human symbols even where the study used another organism, and not in the table's order.

Genes (14): PON1 MYLIP PTAFR ZC3HAV1 CFTR GLB1L3 CFAP96 NPHS2 P2RX6 CCR5 TMEM132E NUTM2G DIS3L2 NPAS2
Column: antioxidants-12-00494.nxml--GENE
Caption: FK866-specific signature (FK866up and FK866dn, respectively) resembling drug-treated cells (FK866 treated-like) (Figure 3A and **Table 2**)  Genes up-regulated and down-regulated by FK866 treatment in GSE96636, used to build FK866 activity signatureSLC30A1CHD6KIAA1024LPHLDA2FLCNLRRC55PTPN14VPS13BPOLR2MCSF2BTBD9NOM1LOC647107KLHL11ZC3H12DRASD1RGS1TAGAP

Genes (17): VPS13B FLCN MINAR2 TAGAP PTPN14 NOM1 CSF2 PHLDA2 RGS1 ZC3H12D BTBD9 LRRC55 CHD6 POLR2M KLHL11 SLC30A1 RASD1
Column: antioxidants-12-00494.nxml--GENE_1

Paper: PMC9952390
